Paper: PMC4519100
Source: Rummagene, which extracts columns of genes from supplementary tables. Genes are given as human symbols even where the study used another organism, and not in the table's order.

Column: pone.0133930.s002.docx-0-Gene
Caption: samples and a mean frequency of 49.7% (range 40.9%-55.5%) in the corresponding trephines (see **S2 Table**)  Comparison of 25 well-known SNPs which are identified in the aspirate samples and could be reliably confirmed in the corresponding trephines.(DOCX)  Click here for additional data file
Genes (5): TP53, TET2, GATA2, DNMT3A, ASXL1

Column: pone.0133930.s004.docx-0-Gene
Caption: patient samples. Allele frequencies, read depths and methods used for validation are listed in **S4 Table**  Allele frequencies, read depths, and quality scores for the mutations found in 41 specimens from the validation cohort.The method used for independent validation is also indicated.(DOCX)  Click here for additional data file
Genes (7): NPM1, JAK2, TP53, RUNX1, TET2, ASXL1, WT1

Column: pone.0133930.s003.docx-0-Gene
Caption: read depths and quality scores for the 17 diagnostically relevant mutations are presented in **S3 Table**  Allele frequencies, read depths, and quality scores for the 17 diagnostically relevant mutations found in the aspirates and the corresponding trephines.(DOCX)  Click here for additional data file
Genes (10): GATA2, TP53, PTPN11, NRAS, IDH1, ASXL1, CBL, KRAS, TET2, RUNX1

Column: pone.0133930.s001.docx-0-Genes
Caption: are well-described to be of relevance in myeloid malignancies, especially acute myeloid leukemia (see **S1 Table**)  Covered hot spot and coding regions from the 19 genes with relevance in AML which are included in the Ion AmpliSeq AML Research Panel.(DOCX)  Click here for additional data file
Genes (19): ASXL1, TET2, WT1, DNMT3A, CEBPA, BRAF, IDH2, TP53, JAK2, KIT, NPM1, CBL, PTPN11, IDH1, KRAS, NRAS, FLT3, GATA2, RUNX1
